Paper: PMC9020960
Gene lists read by software from the paper's tables and supplementary files (Rummagene). Names were converted to human gene symbols, whatever the organism studied; row order is not kept.

Column: 6277139.f1.xlsx-S3-Unnamed_2
Caption: Table S1: database and website. Table S2: active ingredient parameters of ER. Table S3: potential target information of ER. Table S4: common gene of ER in the treatment of NPC. Table S5: ER active ingredients and NPC target network. Table S6: core gene of PPI network. Table S7: the data of GO enrichment analysis. Table S8: the data of KEGG pathway enrichment analysis  Click here for additional data file
Genes (170): ACACA ESR2 ACHE MMP9 PRKACA ADRB1 RASA1 NCF1 NPEPPS NR1I2 CHRNA10 PON1 MAPK1 IFNG CHRNA2 DPEP1 PSMD3 EIF6 BCL2 RUNX2 MAOB RAF1 SLC6A2 ADRA1D ADRA2C RUNX1T1 RXRA CASP3 ADRA2B IL1A CHEK1 ADRB2 HSP90AA1 CHUK IL4R KCNH2 CDK1 NCOA1 HSF1 PARP1 DIO1 IL6ST OPRM1 SLC6A4 CXCL11 CAV1 PCP4 RASSF1 GSTM1 INSR CTSD SCN5A ADRA1A CCNA2 PGR ADRA1B MMP3 DCAF5 TNFAIP6 VCAM1 NR3C2 ABCG2 PPARD ACP3 ERBB3 STAT1 NCOA2 MPO THBD HIF1A NFKBIA SERPINE1 PCOLCE PTPN1 COL3A1 PTGS2 MMP2 CHRM4 PLAT IGF2 BIRC5 F3 SPP1 ODC1 CA2 ERBB2 GJA1 ALOX5 CHRNA7 CYP3A4 MAPK14 GRIA2 CHRM1 RB1 CYP1B1 CDKN1A BAX BCL2L1 PPARG NFE2L2 SOD1 CHRM2 TOP2A ICAM1 CLDN4 CHRM5 SELE JUN GSTM2 CHEK2 CYP2B6 AR NQO1 ESR1 MAP2 DUOX2 IL10RB CCND1 SLC6A3 CYP1A1 OLR1 NR1I3 CDK2 HSPB1 CASP8 CD40LG KDR MYC RELA TOP1 E2F2 E2F1 AHSA1 DPP4 BACE1 PPARA IL1B F2 PTGS1 F7 PRKCB AHR GSK3B PRSS1 HMOX1 HK2 CXCL10 CYP19A1 CHRM3 HSPA5 AKT1 EGFR FOS AKR1B1 IRF1 DRD1 HAS2 MMP1 CXCL2 IL2 F10 PRKCA IGFBP3 CCL2 CASP9 CCNB1 PLAU TP53 ELK1 CXCL8

Column: 6277139.f1.xlsx-S4-Table-S4_Common_Gene_of_ER_in_the_Treatment_of_NPC; 6277139.f1.xlsx-S5-Unnamed_1
Genes (153): DPP4 HSP90AA1 PON1 MPO CHUK ESR1 VCAM1 PLAU CTSD CYP3A4 CD40LG MMP1 MAOB CDK2 PGR CXCL10 OPRM1 TP53 FOS RASSF1 HSPB1 PPARG NFKBIA GSTM2 PRSS1 PARP1 BAX MAP2 ERBB2 IL1A GSTM1 RUNX1T1 EIF6 CLDN4 DRD1 IGFBP3 CDKN1A ADRB1 AHR CHRM1 ERBB3 DPEP1 CYP1B1 ACACA CHRNA7 RUNX2 IGF2 INSR SLC6A4 NR3C2 CYP1A1 ADRA2C PTPN1 SELE SPP1 GJA1 MMP9 F3 RELA NQO1 CHRM2 CCNB1 PCOLCE ADRA1A CXCL2 HSF1 BCL2 IL1B MMP2 IL2 CASP8 CHRM3 IL4R CASP9 HMOX1 PSMD3 TOP1 MMP3 MYC PTGS1 AKR1B1 PPARA MAPK14 KDR E2F1 NR1I3 RAF1 ABCG2 NR1I2 CCL2 OLR1 HSPA5 SLC6A3 STAT1 RXRA CXCL11 F2 CHEK1 SOD1 NCF1 CYP2B6 ADRB2 BIRC5 NPEPPS CASP3 PRKACA HK2 E2F2 CAV1 PPARD MAPK1 THBD ELK1 COL3A1 NFE2L2 PLAT CCND1 ACHE CYP19A1 KCNH2 IL6ST EGFR JUN IRF1 PRKCA SERPINE1 PRKCB CA2 NCOA1 AKT1 ACP3 DUOX2 CCNA2 ADRA2B CHEK2 BCL2L1 HIF1A CXCL8 RB1 CDK1 ESR2 DCAF5 IFNG F7 ODC1 TOP2A GSK3B ADRA1B ALOX5 PTGS2 ICAM1 F10 AR

Column: 6277139.f1.xlsx-S6-Table-S6_Core_Gene_of_PPI_Network
Genes (13): CCND1 ESR1 MAPK14 HSP90AA1 TP53 FOS RELA RB1 AKT1 HIF1A MYC JUN MAPK1
